Source: Rummagene, which extracts columns of genes from supplementary tables. Genes are given as human symbols even where the study used another organism, and not in the table's order.

Genes (521): A4GALT, ABHD15, ACRBP, ACVR1B, ACVR2B, ADAM28, ADAP1, ADAR, ADGRE5, ADIPOR1, AGPAT3, AIP, AK4, AKIRIN2, ANXA5, AP1S1, AP2A1, ARHGAP10, ARHGAP26, ARHGEF3, ARL4A, ARL4D, ARMC7, ARMH1, ASCL2, ASF1B, ASH2L, ATF6, ATP10B, ATP13A3, B4GALT1, BAX, BAZ1A, BAZ2A, BBS12, BCL10, BCL2A1, BHLHE41, BMPR2, BTD, BZW1, C10orf90, C1orf56, C4orf46, CA5B, CADM3, CALCRL, CALR, CAMK1, CAMK1D, CAMK2B, CANX, CBR3, CCDC134, CCDC47, CCL2, CCL7, CCL8, CCNA2, CCR3, CCSER2, CD300LF, CD44, CD47, CD70, CD74, CD80, CD86, CDC40, CDK8, CDYL, CEBPB, CELF2, CES2, CHAC2, CHFR, CLCN1, CLCN3, CLDN23, CLEC4E, CMKLR1, CNOT7, CNPY3, COMMD2, CP, CPE, CPSF2, CRADD, CREB1, CREBRF, CSF1, CSF2RB, CSNK1G1, CTXND1, CXCL8, CYTH2, DCAF11, DCAF15, DCAF16, DDHD1, DENND3, DESI1, DGCR2, DHX58, DLAT, DNAJA1, DNAJB12, DNAJC14, DNM1L, DNMT3A, DNPH1, DOK1, DRAM1, DSC2, DSP, DTX3L, DUSP1, DUSP11, DUSP3, DYNLT1, E2F3, EFCAB14, EHD1, EIF2AK4, EIF4E3, ELAPOR1, ELAVL1, ELK3, ELP2, ELP5, EMILIN2, EPB41L3, EPHA10, EPHA4, EPHB2, ERC1, ERCC6L2, ERICH1, ERV3-1, ETV6, ETV7, FAM219B, FAM222B, FAS, FASTKD5, FBXO7, FGD3, FILIP1, FLOT2, FLT3LG, FOXP1, FUT4, FZD4, G6PC3, GALNT15, GATM, GBP4, GCLC, GCNT1, GDPGP1, GIMAP8, GK, GOLGA5, GOPC, GOSR1, GPD2, GPR84, GRINA, GSK3A, GSN, GUCD1, GYG1, HBE1, HCCS, HELZ2, HESX1, HEXIM1, HIVEP1, HIVEP3, HNF4A, HNRNPC, HNRNPH1, HOXD11, HSD17B14, HSPA4, ICAM1, IFI16, IFI35, IFIT5, IGF1R, IGF2BP3, IGF2R, IKZF5, IL13RA1, IL18RAP, IL1RN, IL27RA, IL2RA, ILF3, INO80D, INSL3, INTS6, IRAK2, IRAK3, IRF2BPL, ISG20L2, JUND, KAT5, KCNH6, KCNJ14, KCNJ2, KCTD5, KDM2A, KDM6B, KLF4, KLHDC7B, KLHL6, KPNA1, KRT86, KYNU, L3MBTL2, LCP2, LEPROTL1, LPP, LRCH4, LRP12, LRRFIP1, LSR, LYRM2, LYSMD2, MAFF, MAML3, MAP2K1, MAP3K5, MAP4, MAPK1IP1L, MAST2, MBD1, MBNL1, MBNL2, MCL1, MCTP2, MDM2, MED11, MET, METTL15, MFAP3, MFHAS1, MGAT2, MIDEAS, MKLN1, MMRN2, MPLKIP, MREG, MRPL44, MRTFA, MSL3, MT1E, MTDH, MTHFD2L, MTUS2, MYO5B, N4BP1, NAAA, NADK, NAGS, NAMPT, NCOR1, NDUFV2, NECAP2, NFAM1, NFIA, NFKBIA, NFKBIE, NFKBIZ, NLK, NMNAT3, NOL12, NOL3, NOL4L, NRROS, NSD3, NTN3, NUB1, NUCKS1, NUDT21, NUP98, NXT2, OGFOD1, OGFR, OPN3, OSBPL8, OTUD5, OTULINL, OXNAD1, OXSR1, P2RX7, PAG1, PALLD, PAPOLG, PAQR4, PAQR8, PARP10, PARP12, PCNX1, PDCD1LG2, PDE12, PDE5A, PDE6D, PDK3, PDP1, PDZD8, PHF12, PIP4P1, PKD2L1, PLA1A, PLEKHO1, PLXNC1, PNO1, POFUT4, POMGNT1, POU2F2, PPM1K, PPM1L, PPP1R15A, PPP1R1C, PPP1R27, PPP5C, PRPF38A, PRPS2, PRRC2C, PSD4, PSEN1, PSMA5, PSMB10, PSMF1, PSTPIP2, PTAFR, PTGER2, PTGES, PTK6, PTP4A1, PTPN1, PTPN2, PTPRE, PTPRO, QPCT, RAB11FIP1, RAB27A, RAB35, RAB5C, RABIF, RALGDS, RANBP3, RASA3, RASAL2, RASSF2, RASSF4, RASSF5, RBM14, RBM15, RBM33, RC3H2, RCAN3, RERE, RFK, RFX5, RGS11, RGS12, RHBDF2, RHOJ, RHOU, RIGI, RNASEH2B, RNF151, RNF19B, RNF213, RSPH3, RTP4, RYR1, S1PR3, SAMD10, SAMD9, SAMHD1, SCAMP1, SCART1, SEC61A1, SECTM1, SEMA4A, SESN3, SETD9, SFT2D2, SGMS2, SH2D3C, SH2D4A, SHFL, SHISA3, SIGLEC10, SIGLEC7, SIKE1, SIN3A, SINHCAF, SIRPB1, SIRT5, SIT1, SKIL, SLAMF9, SLC17A1, SLC25A24, SLC25A28, SLC28A3, SLC2A6, SLC30A1, SLC39A8, SLC41A2, SLC45A4, SLC71A2, SLC8A1, SLC9A6, SMCR8, SNAI3, SOS1, SOS2, SOX5, SP100, SP2, SPAST, SPEN, SPPL3, SPTLC2, SRPK2, SS18, SSR1, ST3GAL1, ST8SIA5, STAG3, STAT5A, STOM, STX11, STYX, TAF8, TAGLN2, TASL, TASOR, TASOR2, TBC1D10A, TBC1D5, TBC1D9, TBXT, TENT4B, TES, TET2, TET3, TGFBRAP1, TGIF1, TGOLN2, THRAP3, TIMP3, TKT, TLR6, TM9SF3, TMEM248, TMEM38B, TMEM50A, TMPO, TNFAIP3, TNFAIP6, TNFRSF10A, TNFRSF10B, TNFRSF1B, TNFRSF21, TNFSF15, TNIK, TOR1A, TOR4A, TOX, TRADD, TRAFD1, TRANK1, TRNAU1AP, TSPAN14, TTC39B, TTC7A, TUBE1, UBALD2, UBE2L6, UBQLN1, UBTF, UPF1, USP10, USP18, USP48, USP7, UXS1, VAMP2, VAMP5, VCPIP1, VEGFA, VPS4B, VPS53, VSIR, VTI1A, WDFY1, WDFY4, WDR6, YDJC, YWHAZ, ZBED1, ZBTB6, ZNF280B, ZNF322, ZNF407, ZNF41, ZNF445, ZNF609, ZNF641, ZNF664, ZNFX1, ZNHIT2, ZSCAN20, ZSCAN30
Column: 41598_2020_74391_MOESM1_ESM.xlsx-Supplementary_Data_11-Unnamed_3
Caption: of genes significantly up- and downregulated in LA can be found in Supplementary Data **S1**  Supplementary information 1

Genes (611): AAGAB, ABCD3, ABHD12, ABHD5, ACAA2, ACACB, ACBD3, ACKR5, ACR, ACVRL1, ADAM28, ADAMDEC1, ADGRD1, ADPRM, AFF1, AFF2, AGA, AGPAT2, AIM2, AK5, AKAP8, AKNA, ALG10, ALG5, AMZ1, ANK2, ANKRD44, AP1S1, AP1S3, APCDD1, APOB, APOL1, APOL4, APOL6, ARHGAP23, ARHGAP30, ARHGEF7, ARID3A, ARSK, ASB12, ASF1A, ASPHD2, ATOH8, ATP2A3, AZIN1, BAIAP3, BCAP29, BCL11A, BCL11B, BCL2L11, BCLAF1, BEX5, BICDL1, BIK, BIRC5, BLOC1S3, BPIFA3, BRD10, BSPRY, BTG2, BTN2A2, BTN3A1, BTN3A2, BUB3, C11orf21, C18orf21, C19orf12, C2orf81, C4orf33, C5orf24, C5orf58, CALCB, CALHM6, CAMTA1, CAPRIN2, CARTPT, CASP10, CASP2, CBLL1, CCDC146, CCDC157, CCL5, CCNG2, CCR2, CD2, CD27, CD274, CD38, CD3D, CD3G, CD6, CD7, CD79A, CD80, CD8A, CD8B, CD96, CDC42, CDC42SE2, CDC73, CDCA8, CDK17, CEP128, CEP76, CES3, CFLAR, CHD6, CHDH, CHN2, CHP2, CIITA, CISD2, CISH, CITED2, CKAP2, CLEC2D, CLPTM1L, CLTC, CNGB1, CNOT6L, COL4A3, COQ10B, COQ7, CPEB4, CPNE5, CPT1A, CRCP, CREBZF, CSF1, CSNK2A1, CST7, CTSW, CXCL10, CXCL11, CXCL13, CXCL9, CXCR3, CXCR6, CYLD, CYP1A2, CYP2A6, CYP3A5, CYSLTR1, DAZAP2, DBF4, DCAF1, DCAKD, DENND1C, DENND2D, DENND4A, DEPP1, DERL1, DERL3, DIAPH1, DIPK1A, DNAAF5, DNAJB9, DNAJC1, DPF3, DR1, E2F2, E2F8, EAF2, EBI3, EDEM1, EFHD1, EFNB3, EHMT2, EIF3C, EIF4E3, EMB, ENTPD1, EOMES, EPOR, ERAP1, ERCC4, ERN1, ETV7, EVX1, EZH1, FAABTP, FAHD2A, FAM120A, FAM120AOS, FANCM, FBXL3, FBXL4, FCGR2A, FCMR, FCRL2, FCRL5, FCRLA, FCRLB, FICD, FKBP11, FOXRED2, FPR2, FRAT1, FUS, G2E3, G3BP1, GATA3, GBP1, GBP2, GBP4, GBP5, GCH1, GFI1, GIMAP4, GIMAP6, GIMAP7, GJD3, GMPS, GNG7, GOLGA3, GPATCH8, GPR171, GPR18, GPRC5B, GPX2, GREB1L, GTF3C4, GZMA, GZMB, GZMH, GZMK, H1-2, H2AX, H2BC12, H2BC12L, H2BC5, H3C6, H4C8, HAUS2, HDGFL1, HELB, HELLS, HEMK2, HERPUD1, HLA-DOA, HLA-DOB, HLA-DQA1, HLA-E, HLA-F, HMGB2, HNRNPH1, HNRNPUL2, HOXC11, HSD11B1, HSH2D, HSPA13, HTR4, HUS1B, ICAM1, ICAM3, ICOS, IFNAR2, IFNLR1, IGK, IKZF3, IL12RB1, IL15RA, IL27RA, IL32, IL6ST, IL7R, IPMK, IQGAP2, IQSEC2, IRF1, IRF4, IRX2, ISG20, ITGA4, ITGA8, ITGB3, ITK, ITM2C, ITPKB, JAK2, JMY, KCNN3, KIRREL1, KLHL6, KLK4, KNTC1, LARP4, LAX1, LCK, LIMA1, LIME1, LIN9, LMNB1, LRR1, LSM12, LY9, LYPLA2, MAD2L1, MAP4K1, MAPT, MATK, MBNL1, MCL1, MCOLN2, MEF2D, MEI1, MESD, MESP1, MEX3C, MGA, MINDY1, MMP1, MRPS31, MSI2, MTHFR, MVK, MYL12A, MYO7B, MYSM1, MZB1, N4BP2L1, NAA15, NAA16, NAIP, NBN, NCDN, NCOA3, NCOR2, NCR1, NDE1, NEDD9, NEK1, NF1, NFAM1, NFE2L3, NHERF1, NIPAL2, NIPBL, NKG7, NKX2-5, NLRC3, NLRC5, NNT, NOTCH2, NPAT, NSD3, NUP153, NUP210, NUS1, NUTM1, OR10H1, OR4D2, OSBPL9, OSGIN2, OXTR, P2RY10, P2RY12, P2RY13, P2RY8, P4HA2, PAIP1, PALD1, PAPPA2, PARP8, PATL1, PATL2, PAX3, PDCD4, PDE1C, PDK1, PDK4, PELI1, PGF, PHC3, PIM2, PKHD1L1, PLCG2, PLK4, PLPP5, PML, PNOC, POLB, POU2AF1, PPARGC1A, PPFIBP2, PPM1D, PPP1R12B, PPP1R16B, PPP2R2C, PRB1, PRDM1, PRDM2, PRF1, PRKCB, PROX1, PRPF38A, PRPSAP1, PRR14, PRRG4, PSEN1, PSMD12, PTHLH, PTPN2, PTPN7, PTPRCAP, PTPRS, PUS10, PVRIG, PXDC1, PYHIN1, RAB20, RAB23, RAB33A, RAB3D, RAB5A, RAC2, RAG1, RALGPS2, RANBP17, RANGAP1, RASGRP1, RASSF4, RASSF5, RBBP4, RBL2, RC3H2, RCAN3, RCHY1, RDH13, RELA, RFC1, RFTN1, RGS1, RGS14, RHOH, RIF1, RIMBP2, RIOK2, RIPK2, RLF, RNF103, RNF114, RNF149, RNF34, RNGTT, RO60, RORA, RSBN1L, RSF1, RUBCN, RUNX3, S100A13, S100PBP, SAMD3, SCAMP1, SCML4, SDC1, SDHA, SDHC, SEC11C, SEC14L1, SEC22C, SEC24A, SEL1L, SEL1L3, SELENOI, SELL, SELPLG, SEMA4D, SETD1B, SH2D1A, SHBG, SIAH1, SIDT1, SIRPG, SLA2, SLAMF1, SLAMF7, SLC16A7, SLC1A4, SLC22A23, SLC25A40, SLC30A7, SLC34A3, SLC35G1, SLC38A1, SLC6A8, SMAP2, SMCHD1, SMCR8, SMG9, SOCS1, SP140, SP6, SPACA6, SPAG4, SPATS2, SPCS2, SPCS3, SPEM1, SPN, SPOCK2, SPTLC2, ST6GAL1, STAT2, STAT5B, STK17B, STK24, STON2, STX17, STX7, STXBP6, STYXL1, SUB1, SULT1C2, SUN5, SUSD6, SVIP, SYF2, SYNPO2, SYTL1, SYTL4, TAF1B, TAGAP, TAP1, TAP2, TAPBP, TBC1D9, TBK1, TBX1, TBX21, TCIM, TENT5C, TERF2, TET2, TFG, THEMIS, THUMPD1, TIFA, TIPRL, TIRAP, TLE1, TM4SF1, TMED3, TMEM140, TMEM161B, TMEM80, TMPO, TMPRSS6, TNFRSF17, TNFSF10, TNKS2, TNNI3, TNRC6B, TOP1, TOR3A, TOX, TOX4, TPD52, TRAF3IP3, TRAT1, TRIM33, TSPAN32, TSPAN33, TSPAN5, TSTD1, TTC7A, TTPAL, TVP23C, TWIST2, TXNDC11, TXNDC15, UBE2J1, UBE3C, UBR4, UGCG, UPF3A, USP38, UTY, VCP, VOPP1, VRK1, WARS1, WDR17, WDR48, WDR59, WDR93, WEE1, WIPI2, XBP1, XCL1, XIAP, XRN1, YME1L1, YPEL1, ZBP1, ZBTB11, ZNF107, ZNF174, ZNF200, ZNF22, ZNF333, ZNF345, ZNF382, ZNF419, ZNF576, ZNF664, ZNF747, ZNF749, ZNF831, ZXDC
Column: 41598_2020_74391_MOESM1_ESM.xlsx-Supplementary_Data_12-Data_S12_Midnightblue_module_gene_list
Caption: of genes significantly up- and downregulated in LA can be found in Supplementary Data **S1**  Supplementary information 1

Genes (577): AAGAB, ABCD3, ABHD12, ABHD5, ACAA2, ACACB, ACBD3, ACKR5, ACR, ACVRL1, ADAM28, ADAMDEC1, ADGRD1, ADPRM, AFF1, AFF2, AGA, AGPAT2, AIM2, AK5, AKAP8, AKNA, ALG10, ALG5, AMZ1, ANK2, ANKRD44, AP1S1, AP1S3, APCDD1, APOB, APOL1, APOL4, APOL6, ARHGAP30, ARHGEF7, ARID3A, ARSK, ASB12, ASF1A, ASPHD2, ATOH8, ATP2A3, AZIN1, BAIAP3, BCAP29, BCL11A, BCL11B, BCL2L11, BCLAF1, BEX5, BICDL1, BIK, BIRC5, BLOC1S3, BPIFA3, BRD10, BSPRY, BTG2, BTN2A2, BTN3A1, BTN3A2, BUB3, C11orf21, C18orf21, C19orf12, C4orf33, C5orf24, C5orf58, CALCB, CALHM6, CAMTA1, CAPRIN2, CARTPT, CASP10, CASP2, CBLL1, CCDC146, CCDC157, CCNG2, CCR2, CD2, CD27, CD274, CD38, CD3D, CD3G, CD6, CD7, CD79A, CD80, CD8A, CD96, CDC42, CDC42SE2, CDC73, CDCA8, CDK17, CEP128, CEP76, CES3, CFLAR, CHD6, CHDH, CHP2, CIITA, CISD2, CISH, CITED2, CKAP2, CLTC, CNGB1, CNOT6L, COL4A3, COQ10B, COQ7, CPEB4, CPNE5, CPT1A, CRCP, CREBZF, CSF1, CSNK2A1, CST7, CTSW, CXCL10, CXCL11, CXCL13, CXCL9, CXCR3, CXCR6, CYLD, CYP1A2, CYP2A6, CYP3A5, CYSLTR1, DAZAP2, DBF4, DCAF1, DCAKD, DENND1C, DENND2D, DENND4A, DEPP1, DERL1, DIAPH1, DIPK1A, DNAAF5, DNAJB9, DNAJC1, DPF3, DR1, E2F2, E2F8, EAF2, EBI3, EDEM1, EFHD1, EFNB3, EIF3C, EIF4E3, EMB, ENTPD1, EOMES, EPOR, ERAP1, ERCC4, ERN1, ETV7, EVX1, EZH1, FAABTP, FAHD2A, FAM120A, FAM120AOS, FANCM, FBXL3, FBXL4, FCGR2A, FCMR, FCRL2, FCRL5, FCRLA, FCRLB, FICD, FKBP11, FOXRED2, FPR2, FRAT1, FUS, G2E3, G3BP1, GATA3, GBP1, GBP2, GBP4, GBP5, GCH1, GFI1, GIMAP4, GIMAP6, GIMAP7, GJD3, GMPS, GNG7, GOLGA3, GPATCH8, GPR171, GPR18, GPRC5B, GPX2, GREB1L, GTF3C4, GZMA, GZMB, GZMH, GZMK, H1-2, H2AX, H2BC5, H3C6, H4C8, HAUS2, HDGFL1, HELB, HELLS, HERPUD1, HMGB2, HNRNPH1, HNRNPUL2, HOXC11, HSD11B1, HSH2D, HSPA13, HTR4, HUS1B, ICAM1, ICAM3, ICOS, IFNAR2, IFNLR1, IKZF3, IL12RB1, IL15RA, IL27RA, IL32, IL6ST, IL7R, IPMK, IQGAP2, IQSEC2, IRF1, IRF4, IRX2, ISG20, ITGA4, ITGA8, ITGB3, ITK, ITM2C, ITPKB, JAK2, JMY, KCNN3, KIRREL1, KLHL6, KLK4, KNTC1, LARP4, LAX1, LCK, LIMA1, LIME1, LIN9, LMNB1, LRR1, LSM12, LY9, LYPLA2, MAD2L1, MAP4K1, MATK, MBNL1, MCL1, MCOLN2, MEF2D, MEI1, MESD, MESP1, MEX3C, MGA, MINDY1, MMP1, MRPS31, MSI2, MTHFR, MVK, MYL12A, MYO7B, MYSM1, MZB1, N4BP2L1, NAA15, NAA16, NBN, NCDN, NCOA3, NDE1, NEDD9, NEK1, NF1, NFAM1, NFE2L3, NHERF1, NIPAL2, NIPBL, NKG7, NKX2-5, NLRC3, NLRC5, NNT, NOTCH2, NPAT, NSD3, NUP153, NUP210, NUS1, NUTM1, OR10H1, OR4D2, OSBPL9, OSGIN2, OXTR, P2RY10, P2RY12, P2RY13, P2RY8, P4HA2, PAIP1, PALD1, PAPPA2, PARP8, PATL1, PATL2, PAX3, PDCD4, PDE1C, PDK1, PDK4, PELI1, PGF, PHC3, PIM2, PKHD1L1, PLK4, PLPP5, PML, PNOC, POLB, POU2AF1, PPARGC1A, PPFIBP2, PPM1D, PPP1R12B, PPP1R16B, PPP2R2C, PRDM1, PRDM2, PRF1, PRKCB, PROX1, PRPF38A, PRPSAP1, PRR14, PRRG4, PSEN1, PSMD12, PTHLH, PTPN2, PTPN7, PTPRCAP, PTPRS, PUS10, PVRIG, PXDC1, PYHIN1, RAB20, RAB23, RAB33A, RAB3D, RAB5A, RAC2, RAG1, RALGPS2, RANBP17, RANGAP1, RASGRP1, RASSF4, RASSF5, RBBP4, RBL2, RC3H2, RCAN3, RCHY1, RELA, RFC1, RFTN1, RGS1, RGS14, RHOH, RIF1, RIMBP2, RIOK2, RIPK2, RLF, RNF114, RNF149, RNF34, RNGTT, RO60, RORA, RSBN1L, RSF1, RUBCN, RUNX3, S100A13, S100PBP, SAMD3, SCAMP1, SCML4, SDC1, SDHA, SDHC, SEC11C, SEC14L1, SEC22C, SEC24A, SEL1L, SEL1L3, SELENOI, SELL, SELPLG, SEMA4D, SETD1B, SH2D1A, SHBG, SIAH1, SIDT1, SIRPG, SLA2, SLAMF1, SLAMF7, SLC16A7, SLC1A4, SLC22A23, SLC25A40, SLC34A3, SLC35G1, SLC38A1, SLC6A8, SMAP2, SMCHD1, SMCR8, SMG9, SOCS1, SP140, SP6, SPACA6, SPAG4, SPATS2, SPCS2, SPCS3, SPEM1, SPN, SPOCK2, SPTLC2, ST6GAL1, STAT2, STAT5B, STK17B, STK24, STON2, STX17, STX7, STXBP6, STYXL1, SUB1, SULT1C2, SUN5, SUSD6, SVIP, SYF2, SYNPO2, SYTL1, SYTL4, TAF1B, TAGAP, TBC1D9, TBK1, TBX1, TBX21, TCIM, TENT5C, TERF2, TET2, TFG, THUMPD1, TIFA, TIPRL, TIRAP, TLE1, TM4SF1, TMED3, TMEM140, TMEM161B, TMEM80, TMPO, TMPRSS6, TNFRSF17, TNFSF10, TNKS2, TNNI3, TNRC6B, TOP1, TOR3A, TOX, TOX4, TPD52, TRAF3IP3, TRAT1, TRIM33, TSPAN32, TSPAN33, TSPAN5, TSTD1, TTC7A, TTPAL, TVP23C, TWIST2, TXNDC11, TXNDC15, UBE2J1, UBE3C, UBR4, UGCG, UPF3A, USP38, VCP, VOPP1, VRK1, WARS1, WDR17, WDR48, WDR59, WDR93, WEE1, WIPI2, XBP1, XCL1, XRN1, YME1L1, YPEL1, ZBP1, ZBTB11, ZNF107, ZNF174, ZNF200, ZNF22, ZNF333, ZNF345, ZNF382, ZNF419, ZNF576, ZNF664, ZNF749, ZNF831, ZXDC
Column: 41598_2020_74391_MOESM1_ESM.xlsx-Supplementary_Data_12-Unnamed_3
Caption: of genes significantly up- and downregulated in LA can be found in Supplementary Data **S1**  Supplementary information 1

Genes (104): ABCD3, AMFR, ANTXR2, ARF6, ATP6V0E1, BICRAL, BMX, BNIP2, C1orf21, C9orf72, CCDC112, CCDC6, CDK6, CEBPG, CELF2, CEPT1, CNBP, CPPED1, CRIM1, CYB5A, CYRIA, DUSP16, DYNC1LI1, ETNK1, FAM199X, FGD2, FZD6, GCA, GPCPD1, GPD2, GPR183, HECA, HIGD1A, HIPK2, HNRNPC, IQCK, JARID2, KLHL5, LAMP2, LCORL, LHFPL6, LSM6, LYRM7, MAP3K5, MAPK1, MBNL1, MCTP1, MINDY3, MORN3, MRPS22, NADK, NCOA2, NDUFS1, NECAP2, NR1D2, OGT, OTUD1, PECAM1, PIGM, PPTC7, PRDX1, PRPF40A, PTGES3, RAB21, RASSF3, RBM26, RIOK3, RIPOR2, RMP64, RNF125, RNF19A, RPP14, RPS6KA5, S100A8, SF1, SHOC2, SLC16A6, SLC22A15, SLC7A6OS, SMPDL3A, SNX13, SNX14, SOD2, SPATA13, SPTLC2, SRFBP1, SRPK2, STX12, STX7, SUSD1, SUZ12, SYTL2, TRAF3IP3, TRIM13, UBE2B, UBE2N, USP7, USP8, VRK2, WDFY2, WTAP, YPEL5, ZNF101, ZNF267
Column: 41598_2020_74391_MOESM1_ESM.xlsx-Supplementary_Data_13-Data_S13_Salmon4_module_gene_list
Caption: of genes significantly up- and downregulated in LA can be found in Supplementary Data **S1**  Supplementary information 1

Genes (100): ABCD3, AMFR, ANTXR2, ARF6, ATP6V0E1, BICRAL, BMX, BNIP2, C1orf21, C9orf72, CCDC112, CCDC6, CDK6, CEBPG, CELF2, CEPT1, CNBP, CPPED1, CYB5A, CYRIA, DUSP16, DYNC1LI1, ETNK1, FAM199X, FGD2, FZD6, GCA, GPCPD1, GPD2, GPR183, HECA, HIGD1A, HIPK2, HNRNPC, IQCK, JARID2, KLHL5, LAMP2, LCORL, LHFPL6, LSM6, LYRM7, MAP3K5, MAPK1, MBNL1, MCTP1, MINDY3, MORN3, MRPS22, NADK, NCOA2, NDUFS1, NECAP2, NR1D2, OGT, OTUD1, PECAM1, PIGM, PPTC7, PRDX1, PRPF40A, PTGES3, RAB21, RBM26, RIOK3, RIPOR2, RMP64, RNF125, RNF19A, RPP14, RPS6KA5, S100A8, SF1, SHOC2, SLC16A6, SLC22A15, SLC7A6OS, SMPDL3A, SNX13, SNX14, SPTLC2, SRFBP1, SRPK2, STX12, STX7, SUSD1, SUZ12, SYTL2, TRAF3IP3, TRIM13, UBE2B, UBE2N, USP7, USP8, VRK2, WDFY2, WTAP, YPEL5, ZNF101, ZNF267
Column: 41598_2020_74391_MOESM1_ESM.xlsx-Supplementary_Data_13-Unnamed_3
Caption: of genes significantly up- and downregulated in LA can be found in Supplementary Data **S1**  Supplementary information 1

Paper: PMC7562741 (part 3 of 4)
